Source: Rummagene, which extracts columns of genes from supplementary tables. Genes are given as human symbols even where the study used another organism, and not in the table's order.

Genes (8): ABCC6, CFAP410, EFL1, GJC2, KLLN, STOX1, TSPYL1, USF3
Column: sup_tab3_missing_genes_bbac220.xlsx-missing_genes_table-Supp_table_3_List_of_gene_identifiers_that_have_not_been_found_in_the_STRING_human_interactions_network
Caption: discarded. Genes that were not found in the interactions network are available in the **Supplementary Table 3**  Click here for additional data file

Genes (6): AIMP1, F7, SDHA, SDHD, TP53, VEGFC
Column: sup_tab4_clinvar_pathogenic_records_bbac220.xlsx-Hoja1-Unnamed_1
Caption: information about the list of A-RDs, their HPOs and associated genes is available in **Supplementary Table 4**  Click here for additional data file

Genes (53): ACTA2, ACVR1, AIRE, APC, APP, ASPSCR1, ATP7A, ATP7B, BRAF, COL18A1, CSF3R, ECM1, EIF2AK4, EWSR1, EXT1, F9, FH, FLVCR2, FOXL2, FSHR, FZD4, GBA1, GGCX, GLA, GLMN, GNA14, GNAQ, HGD, INHBA, KIT, LRP5, MEN1, NDP, NF1, NF2, NOTCH2, NOTCH3, PDGFB, PIGA, PORCN, PRKAR1A, PTEN, RASA1, SERPINC1, SMARCB1, STK11, TEK, TET2, TNFRSF1B, TSPYL1, VHL, VWF, YY1
Column: sup_tab1_disease_table_bbac220.xlsx-disease_table-Unnamed_3
Caption: Click here for additional data file

Genes (7): ANG, F7, RNASE4, SDHA, SDHD, TP53, VEGFC
Column: sup_tab5_clinvar_genes_bbac220.xlsx-Hoja1-Supp_table_5_Genes_associated_with_ClinVar_variants_and_their_relation_with_the_angiogenesis_process
Caption: results, we checked if they were involved in angiogenesis by performing a bibliographic search (**Supplementary Table 5**)  Click here for additional data file

Paper: PMC9294413
